Paper: PMC5344969
Gene lists read by software from the paper's tables and supplementary files (Rummagene). Names were converted to human gene symbols, whatever the organism studied; row order is not kept.

Column: ncomms14674-s2.xlsx-Sheet1-Gene
Caption: Supplementary Data 1 Haloplex sequencing results in a discovery cohort of 10 GISTs
Genes (68): ACKR3 AFF1 AKAP9 ALK ARHGAP26 ARID1A ARID2 ARID3A ASXL1 ATM AXL BCR BLM BTK CBL CDH5 CNKSR3 CNTRL COL4A6 CREBBP DAG1 DYSF EP400 ERBB4 FANCD2 FASN GRM8 HECW1 HOOK3 IRS2 ITGB2 KIT KL LAMA2 LMNA LPP LRP1B MAX MC1R MED12 MIA3 MMP2 MYH9 NF1 NOS1 PDGFRA PMS1 PRDM16 PRF1 PTEN RBM15 ROS1 RUNX1 SAMD9 SARDH SDHA SETD2 SGK1 SRC STIL SYK SYNE1 TGM7 TLX3 TNK2 TRIM24 UTRN WIF1

Column: ncomms14674-s4.xlsx-Sheet1-Symbol
Caption: Supplementary Data 3Differentially expressed genes by RNA sequencing 24 hours after inducible MAX restoration in MAX-deficient/MAX-mutant GIST48 cells
Genes (84): A2M ABCA1 ADGRG6 AK5 ANKRD20A1 ANXA1 ASPN ATF3 BLOC1S5 BPHL CAPS CCN2 CDKN2A CHODL CLEC3A COL14A1 CUZD1 CX3CL1 CXCL10 DDIT3 DNAJB9 DNER EBF2 EIF3CL FICD FKBP11 GAGE5 GCOM1 GDF15 GOLGA6L22 H3C6 HERPUD1 HYOU1 IGFBP3 IL32 IL33 KIAA0825 LAMP3 LIMS3 LIPG LSAMP MAN1A1 MAX MMP1 MMP10 MPZ NCAM1 NHLRC4 NIBAN1 NLRP4 NTN4 OSGIN1 P2RY11 PANX2 PDE1A PDIA4 PLA2G2A PLGLB1 PLGLB2 POTED POTEF PRH1 RELB RFESD RGPD6 RGPD8 RUMY3 SCLY SERF1A SERPINB8 SERPINE2 SLC22A31 SLC7A11 SNX15 SPDYE6 TAGLN TBC1D3 THSD7B TNFRSF19 TRIB3 TRPA1 UBTFL1 UGT2B11 ZNG1F
